Paper: PMC5896245 (part 2 of 2)
Gene lists read by software from the paper's tables and supplementary files (Rummagene). Names were converted to human gene symbols, whatever the organism studied; row order is not kept.

Column: mmc5.xlsx-gains-Table_S4_related_to_Figures_2_and_4
Caption: See also Tables S2, S3, and **S4**  Table S4, Related to Figures 2 and 4
Genes (668): ABTB3 ACAP3 ACKR5 ACO2 ACOT7 ACSS3 ACTL8 ACTN4 ACTR6 ACVR1B ACVRL1 ADA2 ADCY6 ADIPOR2 ADSL AGAP2 AGMAT AJAP1 AK5 AKAP3 ALDH1L2 ALDH4A1 ALG12 ALKBH6 ALX1 AMDHD1 AMN1 ANKRD33 ANKRD52 ANKRD65 ANKS1B ANO4 APAF1 APPL2 AQP2 AQP5 AQP6 ARFGAP3 ARHGAP35 ARHGAP9 ARHGEF10L ARHGEF16 ARHGEF25 ARL1 ARSA ASCL1 ASCL4 ASIC1 ATF1 ATF4 ATG101 ATP13A2 ATP1A3 ATP23 ATP2B1 ATP4A ATP6V1E1 ATXN10 AVIL AVPR1A AXL B4GALNT1 B4GALNT3 BAIAP2L2 BBS10 BCDIN3D BCL2L13 BEST3 BID BIN2 BLTP3B BPIFC BRD1 C12orf56 C1QL4 C1QTNF12 C1QTNF6 C1orf174 C22orf23 CACNA1C CACNA1I CACNA2D4 CACNB3 CACNG2 CADM4 CALML3 CALML6 CAND1 CAPN12 CARD10 CASP9 CBX5 CBX7 CCDC134 CCDC27 CCDC38 CCDC59 CCDC77 CCNL2 CCNT1 CCT2 CD22 CD63 CDC42EP1 CDK17 CDK2 CDK4 CECR2 CELA1 CELSR1 CENPM CEP104 CEP83 CERK CERS5 CFAP54 CHD5 CHPT1 CHST11 CIMIP4 CKAP4 CKM CNOT2 COL1A2 COL2A1 COPZ1 COX6B1 COX7A1 COXFA4L2 CPM CPSF6 CPT1B CPTP CRACR2A CRADD CRY1 CSDC2 CSF2RB CSNK1E CSRP2 CTDSP2 CTNNBIP1 CTRC CYP27B1 CYP2B6 CYP2S1 CYTH4 DAZAP2 DCN DCP1B DCTN2 DDI2 DDIT3 DDN DDX11 DDX17 DDX23 DENND5B DENND6B DEPDC4 DESI1 DFFA DFFB DGKA DHH DHRS3 DIP2B DMKN DNAJC16 DNAL4 DTX3 DUSP6 DVL1 DYRK2 EFCAB6 EFHD2 EIF3D EIF3K EIF3L ELFN2 ELK3 ENTHD1 EP300 EPHA2 EPYC ERBB3 ERC1 ERGIC2 ESPN ESYT1 ETHE1 ETV2 EXOC3L2 FAIM2 FAM186B FAM227A FAR2 FBLIM1 FBLN1 FBXL14 FBXO42 FBXO7 FCGBP FERRY3 FFAR1 FFAR2 FGD6 FGF23 FHL1 FKBP4 FMNL3 FOXM1 FOXRED2 FRS2 GAPDHS GAS2L3 GCAT GDF11 GLI1 GLS2 GLT8D2 GMFG GNAZ GNB1 GNPTAB GNS GOLPH3 GPD1 GPR153 GPR84 GRAMD4 GRAP2 GRIK5 GRIP1 GTPBP1 GTSF1 H1-0 H6PD HAL HCFC2 HCST HDAC10 HDHD5 HELB HES5 HMGXB4 HMOX1 HNRNPA1 HNRNPUL1 HOXC10 HOXC11 HOXC13 HOXC6 HOXC8 HOXC9 HPN HSD17B6 HSPB6 HSPB7 ICMT IFNG IFT27 IGF1 IKBIP IKZF2 IKZF4 IL17REL IL2RB INHBC INHBE INTS11 IQSEC3 IRAK3 ISX ITFG2 ITGA5 ITGA7 JOSD1 KANSL2 KAZN KCNAB2 KCNC2 KCNH3 KCNMB4 KCTD17 KDELR3 KERA KIAA0930 KIF5A KIRREL2 KITLG KLHDC7B KLHL42 KMT2D KRT2 KRT5 KRT7 KRT71 KRT72 KRT75 KRT80 KRT82 KRTDAP L3MBTL2 LARGE1 LGALS2 LGALS4 LGI4 LIMA1 LLPH LMBR1L LRFN3 LRIG3 LRRC10 LRRC47 LRRIQ1 LRTM2 LTA4H LUM LYZ LZIC MAFF MAG MANSC4 MAP4K1 MAPK11 MAPK12 MAPK8IP2 MARCHF9 MARK4 MB MBD6 MCAT MCM5 MCRS1 MED29 MEI1 METAP2 METTL1 METTL25 MFAP2 MFNG MGAT3 MGAT4C MIB2 MICAL3 MIEF1 MIP MLC1 MMEL1 MMP19 MON2 MORN1 MOV10L1 MPPED1 MPST MRPL20 MRPS35 MSRB3 MTERF2 MTMR12 MXRA8 MYBPC1 MYF5 MYF6 MYH9 MYL6 MYL6B MYO1A NAB2 NACA NAGA NAV3 NCAPH2 NCF4 NCKAP1L NCKAP5L NDUFA12 NDUFA6 NEDD1 NEMP1 NET1 NEUROD4 NFE2 NFKBID NFYB NINJ2 NMNAT1 NPAS1 NPHP4 NPTXR NR1H4 NR2C1 NR4A1 NRIP2 NTN4 NTS NUAK1 NUDT4 NUP107 NUP37 NUP50 OR10A7 OR10P1 OS9 OTOGL PACSIN2 PADI1 PADI2 PADI3 PAH PAK4 PANK4 PARP11 PARPBP PAWR PAX7 PDE1B PDGFB PDPN PEX10 PHETA2 PHF21B PHF5A PHLDB3 PINLYP PIP4K2C PKDREJ PLA2G6 PLCH2 PLEKHM2 PLXNB2 PLXNC1 PMCH PMEL PMM1 PNPLA3 PNPLA5 POLR2F POLR3B POLR3H POU2F2 POU6F1 PPARA PPFIA2 PPHLN1 PPM1H PPP1R12A PPP1R1A PPP1R37 PPP6R2 PRDM16 PRDM2 PRDM7 PRIM1 PRKAG1 PRKCZ PRMT8 PRODH2 PROSER3 PRPF40B PRPH PSMC4 PSMD8 PTHLH PTPRB PTPRQ PTPRR PUSL1 PVALB PWP1 PYM1 RAB44 RAB5B RAC2 RACGAP1 RAD51AP1 RAD52 RANGAP1 RAP1B RASD2 RASGRP4 RASSF9 RBFOX2 RBM42 RBMS2 RBP7 RBX1 RDH5 RER1 RESF1 RFX4 RHNO1 RIBC2 RIC8B RLIG1 RND1 RNF207 RPL13 RPL22 RPS16 RPS19 RPS19BP1 RSPH14 RTCB RXYLT1 RYR1 SACK1F SAE1 SAMD4B SAMM50 SARNP SBSN SCN1B SCN8A SCNN1D SCUBE1 SDF4 SDHB SDR9C7 SEPTIN3 SHISAL1 SHMT2 SIRAL2 SKI SLC17A8 SLC25A18 SLC25A3 SLC25A33 SLC25A34 SLC35E2B SLC35E3 SLC39A5 SLC41A2 SLC4A8 SLC5A4 SLC6A12 SLC6A15 SMAGP SMARCC2 SMARCD1 SMC1B SNRPF SNU13 SOCS2 SOX10 SPATA21 SPATS2 SPEN SPIC SPRED3 SPRYD4 SPSB1 SRARP SREBF2 SRGAP1 SSTR3 STAB2 STAC3 STAT6 SUB1 SULT4A1 SUOX SUPT5H SYCP3 SYT1 SZRD1 TAB1 TAC3 TAFA2 TAFA5 TAS1R3 TBC1D15 TBC1D22A TBC1D30 TCF20 TCP11L2 TDG TEAD4 TEF TESPA1 TGFB1 TIGAR TIMELESS TIMP3 TMCC3 TMEM147 TMEM184B TMEM201 TMEM240 TMEM263 TMEM52 TMEM82 TMPO TMPRSS6 TMTC3 TNFRSF1B TNFRSF25 TNFRSF8 TNRC6B TOB2 TOM1 TOMM22 TP73 TPH2 TPRG1L TRABD TRAPPC6A TRHDE TRIOBP TROAP TSFM TSLIG3C TSPAN11 TSPAN31 TSPAN8 TSPAN9 TSPO TST TTC34 TTC38 TTLL10 TTLL12 TTLL8 TUBA8 TUBGCP6 TXNRD1 TYMP UBE2J2 UBE4B UPK3A USP15 USP44 UTP20 VEZT VPS13D VWA1 WASHC3 WASHC4 WBP2NL WDR62 WDR70 WIF1 WNK1 WNT1 WNT5B WNT7B WRAP73 XPNPEP3 XRCC1 XRCC6 YAF2 YEATS4 ZBED4 ZBTB17 ZBTB39 ZC3H10 ZC3H11D ZC3H7B ZCRB1 ZDHHC17 ZFC3H1 ZFP36 ZFR ZNF385A ZNF541 ZNF575 ZNF853

Column: mmc5.xlsx-gains-Unnamed_3
Caption: See also Tables S2, S3, and **S4**  Table S4, Related to Figures 2 and 4
Genes (906): ABTB3 ACAP3 ACKR5 ACO2 ACOT7 ACSS3 ACTL8 ACTN4 ACTR6 ACVR1B ACVRL1 ADA2 ADAMTS2 ADCY6 ADIPOR2 ADSL AGAP2 AGMAT AIMP2 AJAP1 AK5 AKAP3 ALDH1L2 ALDH4A1 ALG12 ALKBH6 ALX1 AMDHD1 AMN1 ANAPC7 ANGPTL6 ANKRD33 ANKRD52 ANKRD61 ANKRD65 ANKS1B ANO4 AP1M2 APAF1 APBB3 APPL2 AQP2 AQP5 AQP6 ARAP3 ARFGAP3 ARHGAP35 ARHGAP9 ARHGEF10L ARHGEF16 ARHGEF25 ARHGEF37 ARL1 ARPC3 ARRDC2 ARSA ARSI ASCL1 ASCL4 ASIC1 ATF1 ATF4 ATG101 ATG4D ATP13A1 ATP13A2 ATP1A3 ATP23 ATP2A2 ATP2B1 ATP4A ATP6V1E1 ATXN10 AVIL AVPR1A AXL B4GALNT1 B4GALNT3 BAIAP2L1 BAIAP2L2 BBS10 BCDIN3D BCL2L13 BEST3 BHLHA15 BICDL1 BID BIN2 BLTP3B BPIFC BRD1 C12orf56 C1QL4 C1QTNF12 C1QTNF6 C1orf174 C22orf23 C3 CACNA1C CACNA1I CACNA2D4 CACNB3 CACNG2 CADM4 CALML3 CALML6 CAMK2A CAND1 CAPN12 CARD10 CARM1 CASP9 CASTOR1 CATSPERQ CBX5 CBX7 CCDC134 CCDC166 CCDC27 CCDC38 CCDC59 CCDC60 CCDC63 CCDC69 CCDC77 CCNL2 CCNT1 CCP110 CCT2 CD14 CD22 CD63 CD74 CDC37 CDC42EP1 CDK17 CDK2 CDK4 CDKN2D CDR2 CECR2 CELA1 CELSR1 CENPM CEP104 CEP83 CERK CERS5 CFAP54 CHCHD5 CHD5 CHPT1 CHST11 CIMIP4 CIT CKAP4 CKM CLEC19A CLMN CNOT2 COL1A2 COL2A1 COL5A3 COLGALT1 COPZ1 COQ7 COX6B1 COX7A1 COXFA4L2 CPM CPSF6 CPT1B CPTP CRACR2A CRADD CRY1 CSDC2 CSF1R CSF2RB CSNK1E CSRP2 CTDSP2 CTNNA1 CTNNBIP1 CTRC CXXC5 CYC1 CYP27B1 CYP2B6 CYP2S1 CYSTM1 CYTH3 CYTH4 DAGLB DAZAP2 DCN DCP1B DCTN2 DCTN4 DDI2 DDIT3 DDN DDX11 DDX17 DDX23 DELE1 DENND5B DENND6B DEPDC4 DESI1 DFFA DFFB DGKA DHH DHRS3 DIAPH1 DICER1 DIP2B DLX5 DMKN DNAJC16 DNAJC18 DNAL4 DND1 DNM2 DNMT1 DOCK6 DPYSL3 DTX3 DUSP6 DVL1 DYRK2 EEF2K EFCAB6 EFHD2 EGR1 EIF2AK1 EIF3D EIF3G EIF3K EIF3L ELFN2 ELK3 ENTHD1 EP300 EPHA2 EPPK1 EPYC ERBB3 ERC1 ERGIC2 ESPN ESYT1 ETF1 ETHE1 ETV2 EXOC3L2 EXOSC4 FAIM2 FAM186B FAM20C FAM216A FAM220A FAM227A FAR2 FAT2 FBLIM1 FBLN1 FBXL12 FBXL14 FBXL6 FBXO42 FBXO7 FBXW8 FCGBP FCHSD1 FERRY3 FFAR1 FFAR2 FGD6 FGF1 FGF23 FHL1 FKBP4 FMNL3 FOXM1 FOXRED2 FRS2 G3BP1 GAPDHS GAS2L3 GCAT GCN1 GDE1 GDF11 GLI1 GLRA1 GLRX5 GLS2 GLT8D2 GM2A GMFG GMIP GNAZ GNB1 GNB1L GNPDA1 GNPTAB GNS GOLPH3 GORASP1 GPAA1 GPD1 GPN3 GPR139 GPR153 GPR84 GPRC5B GRAMD4 GRAP2 GRIK5 GRIP1 GRXCR2 GTPBP1 GTSF1 H1-0 H6PD HAL HARS2 HBEGF HCFC2 HCST HDAC10 HDAC3 HDHD5 HELB HES5 HGH1 HMGXB3 HMGXB4 HMOX1 HNRNPA1 HNRNPUL1 HORMAD2 HOXC10 HOXC11 HOXC13 HOXC6 HOXC8 HOXC9 HPN HSD17B6 HSPA9 HSPB6 HSPB7 HSPB8 ICAM4 ICAM5 ICMT IFNG IFT27 IGF1 IGSF6 IKBIP IKZF2 IKZF4 IL17REL IL2RB ILF3 INHBC INHBE INTS11 IQCK IQSEC3 IRAK3 ISX ITFG2 ITGA5 ITGA7 ITPRIPL2 JOSD1 KANK2 KANSL2 KAZN KCNAB2 KCNC2 KCNH3 KCNMB4 KCTD17 KDELR2 KDELR3 KEAP1 KERA KIAA0930 KIAA1328 KIF5A KIRREL2 KITLG KLHDC7B KLHL42 KMT2D KRI1 KRT2 KRT5 KRT7 KRT71 KRT72 KRT75 KRT80 KRT82 KRTDAP L3MBTL2 LARGE1 LARS1 LDLR LGALS2 LGALS4 LGI4 LIF LIMA1 LLPH LMBR1L LMTK2 LPAR2 LRFN3 LRIG3 LRRC10 LRRC47 LRRIQ1 LRRTM2 LRTM2 LTA4H LUM LYZ LZIC MAF1 MAFF MAG MANSC4 MAP4K1 MAPK11 MAPK12 MAPK15 MAPK8IP2 MARCHF9 MARK4 MB MBD6 MCAT MCM5 MCRS1 MED29 MEI1 METAP2 METTL1 METTL25 METTL9 MFAP2 MFNG MGAT3 MGAT4C MIB2 MICAL3 MIEF1 MIP MLC1 MMEL1 MMP19 MON2 MORN1 MOSMO MOV10L1 MPPED1 MPST MROH1 MRPL20 MRPL4 MRPS35 MSRB3 MTERF2 MTMR12 MXRA8 MYBPC1 MYF5 MYF6 MYH9 MYL2 MYL6 MYL6B MYO1A MYOZ3 MZB1 NAB2 NACA NAGA NAV3 NCAPH2 NCF4 NCKAP1L NCKAP5L NDFIP1 NDST1 NDUFA12 NDUFA6 NEDD1 NEMP1 NET1 NEUROD4 NFE2 NFKBID NFYB NIBAN3 NINJ2 NMNAT1 NOS1 NPAS1 NPHP4 NPTX2 NPTXR NR1H4 NR2C1 NR4A1 NRBP2 NRG2 NRIP2 NRSN1 NTN4 NTS NUAK1 NUDT4 NUP107 NUP37 NUP50 NXNL1 NXPH1 OLFM2 OPLAH OR10A7 OR10P1 OS9 OTOA OTOGL P2RY11 PACSIN2 PADI1 PADI2 PADI3 PAH PAIP2 PAK4 PANK4 PARP11 PARPBP PAWR PAX7 PBX4 PCDH1 PCDH12 PCDHAC2 PCDHGC5 PDE1B PDE4A PDE6A PDGFB PDGFRB PDPN PDZD9 PEBP1 PEX10 PFDN1 PHETA2 PHF14 PHF21B PHF5A PHLDB3 PIN1 PINLYP PIP4K2C PKDREJ PLA2G6 PLCH2 PLEC PLEKHM2 PLXNB2 PLXNC1 PMCH PMEL PMM1 PMS2 PNPLA3 PNPLA5 POLR2F POLR3B POLR3E POLR3H POU2F2 POU4F3 POU6F1 PPARA PPARGC1B PPFIA2 PPHLN1 PPM1H PPP1CC PPP1R12A PPP1R1A PPP1R37 PPP2R2B PPP6R2 PPTC7 PRDM16 PRDM2 PRDM7 PRELID2 PRIM1 PRKAB1 PRKAG1 PRKCZ PRMT8 PROB1 PRODH2 PROSER3 PRPF40B PRPH PSD2 PSMC4 PSMD8 PTHLH PTPRB PTPRQ PTPRR PUF60 PURA PUSL1 PVALB PWP1 PYM1 RAB35 RAB44 RAB5B RAC1 RAC2 RACGAP1 RAD51AP1 RAD52 RAD9B RANGAP1 RAP1B RASD2 RASGRP4 RASSF9 RAVER1 RBFOX2 RBM42 RBMS2 RBP7 RBX1 RDH5 RDH8 RELL2 RER1 RESF1 RFC5 RFX4 RHNO1 RIBC2 RIC8B RLIG1 RND1 RNF14 RNF207 RPL13 RPL22 RPL8 RPS14 RPS15A RPS16 RPS19 RPS19BP1 RSPH14 RTCB RUFY1 RXYLT1 RYR1 S1PR2 S1PR5 SACK1F SACK1H SAE1 SAMD4B SAMM50 SARNP SBSN SCN1B SCN8A SCNN1D SCRIB SCRT1 SCUBE1 SDF4 SDHB SDR42E2 SDR9C7 SENP1 SEPTIN3 SH3RF2 SHARPIN SHFL SHISAL1 SHMT2 SIL1 SIRAL2 SKI SLC17A8 SLC23A1 SLC25A18 SLC25A3 SLC25A33 SLC25A34 SLC26A2 SLC27A1 SLC35A4 SLC35E2B SLC35E3 SLC39A5 SLC41A2 SLC44A2 SLC4A8 SLC4A9 SLC5A4 SLC6A12 SLC6A15 SLC6A7 SMAGP SMARCA4 SMARCC2 SMARCD1 SMC1B SMIM10 SNRPF SNU13 SOCS2 SOX10 SPARC SPATA21 SPATA24 SPATC1 SPATS2 SPEN SPIC SPRED3 SPRY4 SPRYD4 SPSB1 SRA1 SRARP SREBF2 SRGAP1 SRRM4 SSTR3 STAB2 STAC3 STAT6 STING1 STK32A SUB1 SUDS3 SULT4A1 SUOX SUPT5H SYCP3 SYNE3 SYNPO SYT1 SYT17 SZRD1 TAB1 TAC3 TAFA2 TAFA5 TAOK3 TAS1R3 TBC1D15 TBC1D22A TBC1D30 TCERG1 TCF20 TCOF1 TCP11L2 TCTN1 TDG TEAD4 TECPR1 TEF TESPA1 TGFB1 THSD7A TIGAR TIGD6 TIMELESS TIMP3 TMC5 TMC7 TMCC3 TMCO6 TMED1 TMEM147 TMEM184B TMEM201 TMEM240 TMEM263 TMEM52 TMEM82 TMPO TMPRSS6 TMTC3 TNFRSF1B TNFRSF25 TNFRSF8 TNRC6B TOB2 TOM1 TOMM22 TP73 TPH2 TPRG1L TRABD TRAPPC6A TRHDE TRIOBP TROAP TSFM TSLIG3C TSPAN11 TSPAN31 TSPAN8 TSPAN9 TSPO TST TTC21A TTC34 TTC38 TTLL10 TTLL12 TTLL8 TUBA8 TUBGCP6 TXNRD1 TYK2 TYMP UBE2J2 UBE4B UBL5 UPK3A USP15 USP42 USP44 UTP20 VEZT VPS13D VPS29 VPS35L VSIG10 VWA1 VWA3A WASHC3 WASHC4 WBP2NL WDR55 WDR62 WDR70 WDR97 WIF1 WNK1 WNT1 WNT5B WNT7B WRAP73 WSB2 WSCD2 XIRP1 XPNPEP3 XRCC1 XRCC6 YAF2 YEATS4 YIPF2 ZBED4 ZBTB17 ZBTB39 ZC3H10 ZC3H11D ZC3H7B ZCRB1 ZDHHC17 ZFC3H1 ZFP36 ZFR ZMAT2 ZNF16 ZNF250 ZNF385A ZNF541 ZNF575 ZNF623 ZNF853

Column: mmc5.xlsx-gains-Unnamed_7
Caption: See also Tables S2, S3, and **S4**  Table S4, Related to Figures 2 and 4
Genes (383): AARS1 ABCG5 ABCG8 ACAP3 ACSF3 ACTG2 ACTL8 ADAD2 ADAM28 ADAM7 ADAMDEC1 ADAMTS18 ADRA1A AGMAT AGRP ALDH4A1 ALG2 ANKRD11 ANKRD53 ANKRD65 ANKS6 AP1G1 AP5S1 ARHGEF10L ARHGEF33 ATG4C ATL2 ATP13A2 ATP1A3 ATP2B1 ATP6V0D1 ATP6V1B1 ATXN1L B3GNT9 BAIAP2L2 BANP BCAR1 BEAN1 BNIP3L BOLA3 C1QTNF12 C2orf78 CADM4 CALML6 CAMKMT CAPG CARMIL2 CASD1 CASP9 CBFA2T3 CBFB CCNL2 CCT7 CD8B CDC25B CDC42EP3 CDH1 CDH11 CDH15 CDH16 CDH3 CDH5 CDH8 CDK10 CDKL4 CDYL2 CEBPZ CENPB CENPT CES4A CFAP20 CFAP263 CFDP1 CHMP1A CIAO2B CIBAR2 CKAP2L CKM CLEC3A CMTR2 CNOT1 COL15A1 COTL1 COX4I1 COX7A2L CPNE7 CPTP CRISPLD2 CSNK2A2 CTCF CTNNBIP1 CTRC CTRL CTU2 CYBA CYP1B1 DBNL DDI2 DDX1 DEF8 DFFA DGUOK DHODH DHX57 DNAAF1 DNAJC16 DPEP1 DPYSL2 DUS2 DUSP11 DUSP6 DVL1 DYNC1LI2 DYNC2LI1 E2F4 EDC4 EFHD2 EIF2AK3 ELMO3 ELMOD3 EML4 EMX1 ENKD1 EPHA2 ETHE1 EXOC3L1 EXOC3L2 EXOC6B FABP1 FANCA FBLIM1 FBXO31 FBXO41 FBXO42 FHOD1 FOXC2 FOXL1 GALM GALNS GALNT12 GEMIN6 GINS2 GINS3 GLG1 GNB1 GOT2 GRIK5 GSE1 H6PD HAAO HAS3 HNRNPLL HSDL1 HSF4 HSPB7 IL17C IL1A IL1B IL1RN IL34 IL36RN IL38 IMMT INTS11 IRF8 IST1 IYD JPH3 KCMF1 KCNG3 KCNG4 KCTD19 KDM3A KIAA0513 KLHDC4 KLHL36 LAPTM4A LCAT LDHD LOXL2 LRPPRC LRRC36 LRRTM1 LRRTM4 LZIC MAF MAP4K3 MARK4 MARVELD3 MATCAP1 MATN3 MAVS MBTPS1 MFAP2 MIB2 MMP15 MORN2 MRPL20 MRPL35 MTA3 MTHFD1L MTHFD2 MTHFSD MTSS2 MVD MXRA8 NAGK NDRG4 NDUFAF7 NECAB2 NFAT5 NFATC3 NKX2-6 NKX3-1 NMNAT1 NOB1 NOL3 NQO1 NT5DC4 NUDT7 NUTF2 OR1G1 OR1N1 OSGIN1 OSR1 PABPN1L PADI1 PADI2 PADI3 PANK2 PARD6A PAX7 PAX8 PDF PDGFRA PDPR PGAM2 PHLDB3 PHLPP2 PIEZO1 PINLYP PKD1L3 PKDCC PLA2G15 PLEKHG1 PLEKHG4 PLEKHH2 PLEKHM2 POLM POLR1A POU2F2 PPM1B PPP1R14C PPP1R37 PPP2R2A PREPL PRKD3 PRUNE2 PSD4 PSKH1 PSMB10 PSMD7 PTCD3 PUM2 PUSL1 QPCT R3HCC1 RAB11FIP5 RBP7 RDH14 REEP1 RETSAT RIPOR1 RMND5A RNF24 RPIA RPS19 RPS26 RRAD SCNN1D SDC1 SDF4 SDHB SETD6 SF3B3 SFTPB SFXN5 SH2D6 SIX2 SLC12A4 SLC20A1 SLC22A31 SLC25A33 SLC25A34 SLC25A37 SLC35E2B SLC38A7 SLC38A8 SLC3A1 SLC4A5 SLC7A13 SLC7A6 SLC7A6OS SLC9A5 SMPD3 SMYD1 SMYD5 SNAI3 SNTB2 SOS1 SPATA21 SPATA2L SPEF1 SPEN SPG7 SPIRE2 SPMIP8 SPR SPSB1 SRARP ST3GAL5 STAMBP STC1 SUCLG1 SZRD1 TAF1C TANGO6 TAS1R3 TCF25 TCF7L1 TDRD15 TERB1 TERF2 TET3 TGFBR1 TGOLN2 THNSL2 THUMPD2 TK2 TMEM150A TMEM178A TMEM201 TMEM208 TMEM240 TMEM52 TMEM82 TRABD2A TRAPPC6A TRHR TSNAXIP1 TTC32 TTLL10 TXNL4B UBE2J2 UBE4B URGCP USB1 USP10 USP39 UTP4 VAMP5 VAT1L VAX2 VPS9D1 VWA1 WDR35 WDR59 WWP2 XRCC1 ZBTB17 ZCCHC14 ZDHHC1 ZDHHC7 ZFHX3 ZMAT1 ZNF215 ZNF276 ZNF319 ZNF469 ZNF483 ZNF575 ZNF821 ZNF853

Column: mmc5.xlsx-gains-Unnamed_10
Caption: See also Tables S2, S3, and **S4**  Table S4, Related to Figures 2 and 4
Genes (382): AARS1 ABCG5 ABCG8 ACAP3 ACSF3 ACTG2 ACTL8 ADAD2 ADAM28 ADAM7 ADAMDEC1 ADAMTS18 ADRA1A AGMAT AGRP ALDH4A1 ALG2 ANKRD11 ANKRD53 ANKRD65 ANKS6 AP1G1 AP5S1 ARHGEF10L ARHGEF33 ATG4C ATL2 ATP13A2 ATP1A3 ATP2B1 ATP6V0D1 ATP6V1B1 ATXN1L B3GNT9 BAIAP2L2 BANP BCAR1 BEAN1 BNIP3L BOLA3 C1QTNF12 C2orf78 CADM4 CALML6 CAMKMT CAPG CARMIL2 CASD1 CASP9 CBFA2T3 CBFB CCNL2 CCT7 CD8B CDC25B CDC42EP3 CDH1 CDH11 CDH15 CDH16 CDH3 CDH5 CDH8 CDK10 CDKL4 CDYL2 CEBPZ CENPB CENPT CES4A CFAP20 CFAP263 CFDP1 CHMP1A CIAO2B CIBAR2 CKAP2L CKM CLEC3A CMTR2 CNOT1 COL15A1 COTL1 COX4I1 COX7A2L CPNE7 CPTP CRISPLD2 CSNK2A2 CTCF CTNNBIP1 CTRC CTRL CTU2 CYBA CYP1B1 DBNL DDI2 DDX1 DEF8 DFFA DGUOK DHODH DHX57 DNAAF1 DNAJC16 DPEP1 DPYSL2 DUS2 DUSP11 DUSP6 DVL1 DYNC1LI2 DYNC2LI1 E2F4 EDC4 EFHD2 EIF2AK3 ELMO3 ELMOD3 EML4 EMX1 ENKD1 EPHA2 ETHE1 EXOC3L1 EXOC3L2 EXOC6B FABP1 FANCA FBLIM1 FBXO31 FBXO41 FBXO42 FHOD1 FOXC2 FOXL1 GALM GALNS GALNT12 GEMIN6 GINS2 GINS3 GLG1 GNB1 GOT2 GRIK5 GSE1 H6PD HAAO HAS3 HNRNPLL HSDL1 HSF4 HSPB7 IL17C IL1A IL1B IL1RN IL34 IL36RN IL38 IMMT INTS11 IRF8 IST1 IYD JPH3 KCMF1 KCNG3 KCNG4 KCTD19 KDM3A KIAA0513 KLHDC4 KLHL36 LAPTM4A LCAT LDHD LOXL2 LRPPRC LRRC36 LRRTM1 LRRTM4 LZIC MAF MAP4K3 MARK4 MARVELD3 MATCAP1 MATN3 MAVS MBTPS1 MFAP2 MIB2 MMP15 MORN2 MRPL20 MRPL35 MTA3 MTHFD1L MTHFD2 MTHFSD MTSS2 MVD MXRA8 NAGK NDRG4 NDUFAF7 NECAB2 NFAT5 NFATC3 NKX2-6 NKX3-1 NMNAT1 NOB1 NOL3 NQO1 NT5DC4 NUDT7 NUTF2 OR1G1 OR1N1 OSGIN1 OSR1 PABPN1L PADI1 PADI2 PADI3 PANK2 PARD6A PAX7 PAX8 PDF PDGFRA PDPR PGAM2 PHLDB3 PHLPP2 PIEZO1 PINLYP PKD1L3 PKDCC PLA2G15 PLEKHG1 PLEKHG4 PLEKHH2 PLEKHM2 POLM POLR1A POU2F2 PPP1R14C PPP1R37 PPP2R2A PREPL PRKD3 PRUNE2 PSD4 PSKH1 PSMB10 PSMD7 PTCD3 PUM2 PUSL1 QPCT R3HCC1 RAB11FIP5 RBP7 RDH14 REEP1 RETSAT RIPOR1 RMND5A RNF24 RPIA RPS19 RPS26 RRAD SCNN1D SDC1 SDF4 SDHB SETD6 SF3B3 SFTPB SFXN5 SH2D6 SIX2 SLC12A4 SLC20A1 SLC22A31 SLC25A33 SLC25A34 SLC25A37 SLC35E2B SLC38A7 SLC38A8 SLC3A1 SLC4A5 SLC7A13 SLC7A6 SLC7A6OS SLC9A5 SMPD3 SMYD1 SMYD5 SNAI3 SNTB2 SOS1 SPATA21 SPATA2L SPEF1 SPEN SPG7 SPIRE2 SPMIP8 SPR SPSB1 SRARP ST3GAL5 STAMBP STC1 SUCLG1 SZRD1 TAF1C TANGO6 TAS1R3 TCF25 TCF7L1 TDRD15 TERB1 TERF2 TET3 TGFBR1 TGOLN2 THNSL2 THUMPD2 TK2 TMEM150A TMEM178A TMEM201 TMEM208 TMEM240 TMEM52 TMEM82 TRABD2A TRAPPC6A TRHR TSNAXIP1 TTC32 TTLL10 TXNL4B UBE2J2 UBE4B URGCP USB1 USP10 USP39 UTP4 VAMP5 VAT1L VAX2 VPS9D1 VWA1 WDR35 WDR59 WWP2 XRCC1 ZBTB17 ZCCHC14 ZDHHC1 ZDHHC7 ZFHX3 ZMAT1 ZNF215 ZNF276 ZNF319 ZNF469 ZNF483 ZNF575 ZNF821 ZNF853

Column: mmc3.xlsx-possible_somatic_variants-Unnamed_14
Caption: observed in both DFT1 and DFT2 (cosine similarity 0.93 and 0.95, respectively) (Figure 2B; **Table S2**)  Table S2, Related to Figure 2
Genes (26): AMMECR1 ANK3 ANKRD34C ARRDC1 BAHCC1 BICDL2 BRCC3 CD163 CD40 CYP39A1 DYM EHHADH FNDC4 GDAP1 GPR174 MAP9 MARCHF6 MEI1 MPDZ PLOD1 RFX5 SLC6A20 SMC1B STARD3 VPS35 WWC3

Column: mmc3.xlsx-possible_somatic_variants-Unnamed_26
Caption: observed in both DFT1 and DFT2 (cosine similarity 0.93 and 0.95, respectively) (Figure 2B; **Table S2**)  Table S2, Related to Figure 2
Genes (23): ANK3 ANKRD34C ARRDC1 BAHCC1 BICDL2 CD40 CYP39A1 DYM EHHADH FNDC4 GDAP1 GPR174 MAP9 MARCHF6 MEI1 MPDZ PLOD1 RFX5 SLC6A20 SMC1B STARD3 VPS35 WWC3
